Paper: PMC11919396
Gene lists read by software from the paper's tables and supplementary files (Rummagene). Names were converted to human gene symbols, whatever the organism studied; row order is not kept.

Column: mmc5.xlsx-TableS4_CellTypeMarkers_v2-Gene_Name
Genes (771): ABCA1, ABCA8, ABCC9, ABI3BP, ABLIM1, ABLIM3, ACSM3, ACTA1, ACTC1, ACTN2, ACVRL1, ADAM15, ADAMTS1, ADAMTS5, ADAMTSL2, ADCY3, ADGRL4, AEBP1, AFDN, AGT, AHNAK, AKAP13, AKR1C1, ALDH1A1, ALDH2, ALPK2, ANG, ANGPT2, ANKRD1, ANO1, ANXA1, ANXA2, ANXA3, AOC3, APCDD1, APOE, APOLD1, APP, AQP1, AQP3, ARGLU1, ARHGAP10, ARHGAP29, ARHGDIB, ARHGEF17, ARHGEF7, ARL6IP1, ASAH1, ATF3, ATP1A2, ATP1B1, ATP5F1A, ATP5F1B, ATP5F1C, ATP5F1D, ATP5IF1, ATP5MC1, ATP5MC2, ATP5MC3, ATP5ME, ATP5MF, ATP5MG, ATP5MJ, ATP5MK, ATP5PD, ATP5PF, ATP5PO, B2M, BAMBI, BEX1, BEX3, BEX4, BICC1, BNIP3, BNIP3L, BST2, BTG1, BTG2, BZW2, C12orf75, C1QTNF1, C1R, C1S, C3, C7, CAB39L, CADM1, CALCOCO2, CALD1, CALM1, CALM2, CAMK2N1, CAP2, CAPN2, CASQ2, CAV1, CAV2, CAVIN1, CAVIN2, CAVIN3, CBLB, CBLN1, CCDC102B, CCDC3, CCDC80, CCN1, CCN2, CCND1, CCT2, CD59, CD74, CDH2, CDH6, CDKN1C, CDO1, CEP126, CES1, CFH, CFLAR, CHCHD10, CHD9, CHST7, CIRBP, CISD1, CKB, CKM, CLDN6, CLIC5, CLMN, CLU, CNN1, CNN3, CNOT6L, COA1, COL12A1, COL14A1, COL27A1, COL2A1, COL3A1, COL6A3, COL8A1, COLEC11, COMT, COX4I1, COX5A, COX5B, COX6A1, COX6B1, COX6C, COX7A2, COX7B, COX7C, COX8A, COXFA4, COXFA4L2, CPAMD8, CPE, CPM, CRABP2, CRIM1, CRIP1, CRYAB, CSRP1, CSRP2, CSRP3, CTSF, CTSH, CX3CL1, CXCL12, CXCL2, CYBRD1, CYCS, CYYR1, DAAM1, DCN, DLC1, DMD, DMKN, DOCK9, DOK4, DSE, DSP, DSTN, DYNLT1, ECHDC2, ECI1, ECM1, ECSCR, EDNRA, EDNRB, EEF1A2, EFEMP1, EFNB2, EGFL7, EGFLAM, EGR1, ELK3, ELL2, EMC10, EMCN, ENG, ENO1, ENO3, EPAS1, EPB41L2, EPHA3, EPHX1, ERRFI1, ESYT2, ETFB, ETS1, ETS2, F2R, F8, FABP3, FABP5, FAM162A, FAT4, FBLN1, FBLN2, FBLN5, FBN1, FBN2, FGF1, FGF7, FGFR1, FHL2, FIBIN, FILIP1, FILIP1L, FKBP1A, FKBP3, FLI1, FLNA, FLNB, FLNC, FLT1, FMOD, FOSL2, FOXC2, FOXN2, FOXO3, FOXP1, FSTL1, FTH1, FTL, FXYD5, FXYD6, GABARAPL1, GAMT, GAPDH, GAS1, GAS7, GASK1B, GBP4, GEM, GJA4, GJC1, GLUL, GNAI2, GNG11, GNG5, GOT1, GPI, GPM6B, GPRC5B, GPRIN3, GRB10, GRK5, GUCY1A1, GUCY1A2, GUCY1B1, HACD1, HEG1, HES4, HEYL, HIGD1A, HIGD2A, HLA-A, HLA-B, HLA-C, HLA-DPA1, HLA-DQB1, HLA-DRA, HLA-DRB1, HLA-E, HLA-F, HMGA1, HMGCS1, HMGN1, HMGN3, HNRNPA1, HNRNPDL, HPCAL1, HSP90B1, HSPA1A, HSPB1, HSPB7, HSPD1, HSPE1, HSPG2, HTRA3, HYAL2, ID1, ID4, IDH2, IER2, IFI27, IFI6, IFITM1, IFITM2, IFITM3, IFNGR1, IGF1, IGFBP2, IGFBP4, IGFBP6, IL1R1, IL32, IL33R, IL6ST, INPP4B, IQGAP1, IRAG1, IRS2, ISLR, ITGA1, ITGA6, ITGA7, ITGB1, ITIH5, ITM2A, ITPR1, JAG1, JAK1, JAM2, JCAD, JUN, JUND, KANK2, KCNE4, KCNJ8, KCNT2, KCTD12, KDR, KLF2, KLF4, KLF6, KLHL23, KRT18, KRT19, KRT8, LAD1, LAMA2, LAMB1, LAMC1, LAPTM4B, LARP6, LBH, LDB2, LDB3, LDHA, LDHB, LGALS3, LGALS3BP, LIFR, LIMCH1, LIMS2, LMOD1, LOX, LPAR1, LPAR6, LPL, LPP, LRP1, LRRC32, LTBP1, LTBP2, LTBP3, LTBP4, LUM, LY6E, MAGED1, MAGED2, MAGEF1, MAMDC2, MAOA, MAP1B, MAP1LC3A, MAP3K20, MAPRE2, MARCKS, MASP1, MATN2, MB, MBNL2, MCF2L, MDH1, MDH2, MDK, MECOM, MEF2D, MEIS2, MFAP4, MFAP5, MGAT1, MGLL, MGST1, MICOS10, MIF, MLF1, MLF2, MMP2, MOCS1, MPRIP, MRPL41, MRPS6, MSN, MSRB2, MT-ND1, MT1X, MTHFD2, MTUS1, MXI1, MXRA8, MYBPC3, MYH11, MYH6, MYH7, MYH9, MYL12A, MYL3, MYL4, MYL7, MYLIP, MYLK, MYO1B, MYO1C, MYOM1, MYOZ2, N4BP2L2, NAP1L1, NAV1, NBEAL1, NCOA3, NDRG1, NDRG2, NDUFA1, NDUFA13, NDUFA2, NDUFA6, NDUFAB1, NDUFAF8, NDUFB1, NDUFB11, NDUFB2, NDUFB3, NDUFB5, NDUFB8, NDUFB9, NDUFS5, NDUFS6, NDUFS8, NEBL, NEDD9, NET1, NEURL1B, NEXN, NFE2L2, NFIA, NFIX, NFKBIA, NFKBIZ, NGF, NHERF2, NICOL1, NKTR, NKX2-5, NME1, NME4, NNMT, NOTCH3, NPDC1, NPM1, NPPA, NPPB, NR2F2, NRARP, NREP, NRGN, NRP1, NT5C, NTN4, NTRK2, NUAK1, NUDT4, OAZ2, OGN, OLFML3, P2RY14, PACSIN2, PALLD, PALMD, PAPSS2, PARP14, PCBD1, PCDH7, PCDH9, PCOLCE, PCOLCE2, PDE1A, PDE3A, PDE5A, PDGFB, PDGFD, PDGFRA, PDHA1, PDK1, PDLIM1, PDLIM5, PEBP1, PEG10, PFKP, PFN1, PGAM1, PGF, PGK1, PGM1, PHACTR2, PHC2, PHLDA2, PHLDB2, PHPT1, PID1, PIK3IP1, PIK3R3, PITPNC1, PKM, PKP2, PLA2G2A, PLCE1, PLCL1, PLEKHH2, PLIN2, PLN, PLPP3, PLS3, PLSCR1, PLSCR4, PLTP, PLXDC2, PMEPA1, PNISR, PNRC1, PODN, PODXL, POPDC2, PPFIBP1, PPP1R12A, PPP1R12B, PPP1R12C, PPP1R1A, PRDX2, PRKG1, PROCR, PSAP, PSMB8, PSMB9, PTEN, PTGDS, PTGIS, PTH1R, PTK2, PTMA, PTN, PTP4A3, PTPN12, PTPRG, PTPRM, QPRT, QSOX1, RAC1, RAMP2, RAPGEF1, RARRES1, RARRES2, RASD1, RASIP1, RASL11A, RBM24, RBMS1, RBP7, RCAN2, RFTN1, RGS5, RGS7BP, RHOA, RHOBTB3, RNASE1, RNF144B, RNF152, ROCK1, RPL23, RPL27, RPL37A, RPL41, RPL5, RPLP0, RPS10, RPS17, RPS2, RPS24, RPS26, RPSA, RRAS, RYR2, S100A10, S100A11, S100A13, S100A4, S1PR1, S1PR3, SAMHD1, SASH1, SAT1, SC5D, SDC2, SDCBP, SEC14L1, SELENBP1, SELENOP, SERINC3, SERPINE2, SERPINF1, SESN3, SESTD1, SETD7, SGK1, SH3D19, SHANK3, SKIL, SLC12A2, SLC25A3, SLC25A4, SLC25A5, SLC38A1, SLC7A2, SLC8A1, SLFN5, SLIRP, SMARCA1, SMIM14, SMIM3, SMPX, SMS, SMTN, SMYD1, SNCG, SNRPN, SNTA1, SOD2, SORBS1, SORBS2, SOX9, SP100, SPAG7, SPECC1, SPINT2, SPRY1, SPTBN1, SRPX, SRPX2, SSPN, STC1, STK17B, STMN1, STOM, SULF2, SUN2, SVIL, SYNE1, SYNE2, SYNM, SYNPO2, SYTL2, TACC1, TAGLN2, TAMALIN, TBC1D1, TBX2, TBX3, TCF21, TCF4, TCIM, TECRL, TEK, TENT5A, TESC, TGFBR3, TGM2, THBD, THBS1, THBS2, TIMM13, TIMM8B, TIMP2, TLE1, TLN1, TLR4, TM4SF1, TMEM109, TMEM141, TMEM14B, TMEM14C, TMEM204, TMEM88, TMOD3, TMSB10, TMSB4X, TMTC1, TNFRSF12A, TNFSF10, TNNC1, TNNI1, TNNI3, TNNT2, TOB1, TOMM22, TPI1, TPM1, TPM2, TRDN, TSC22D1, TSC22D3, TSPAN13, TSPAN14, TSPAN18, TSPAN7, TSTD1, TTLL7, TTN, UAP1, UBA2, UBE2B, UGP2, UQCC2, UQCR10, UQCR11, UQCRB, UQCRC1, UQCRC2, UQCRFS1, UQCRH, UQCRQ, USP53, UTRN, VAMP5, VDAC1, VDAC2, VGLL3, VSIR, VSTM4, WTIP, WWTR1, XAF1, YBX1, ZBTB38, ZCCHC24, ZFAND5, ZFHX3, ZFP36L2
